Paper: PMC10327930
Gene lists read by software from the paper's tables and supplementary files (Rummagene). Names were converted to human gene symbols, whatever the organism studied; row order is not kept.

Column: en-32-3-119.pdf-5-Unnamed_5
Genes (10): ABHD5 ARID1B DCAF8 FADS3 FNDC3B FRAS1 HOATZ ITPR1 NRBP1 UGT2A2
